Paper: PMC11430067
Source: Rummagene, which extracts columns of genes from supplementary tables. Genes are given as human symbols even where the study used another organism, and not in the table's order.

Column: cimb-46-00578.nxml-Table_1-Receptor; cimb-46-00578.nxml-Table_2-SSTR
Genes (5): SSTR1, SSTR2, SSTR3, SSTR4, SSTR5
